Paper: PMC10240236
Source: Rummagene, which extracts columns of genes from supplementary tables. Genes are given as human symbols even where the study used another organism, and not in the table's order.

Column: DataSheet2.XLSX-Notch1-Gene_Symbol
Caption: Click here for additional data file
Genes (50): ANO8, ARID1A, BRD3, CAMSAP1, CCAR2, CELF1, CRAMP1, CREBBP, CTCF, DHX30, EHMT1, FAM193A, GATAD2B, GRIPAP1, HCFC1, HNRNPM, ILF3, KDM2B, MAGI1, NELFB, NOVA2, NSD2, PHF2, PPP1R26, PRDM10, PRRC2B, PTPRS, RAB11FIP3, RABL6, RBM14, REPIN1, SAFB, SARM1, SETD1A, SF1, SLX4, SNAPC4, SPEN, TAF4, TECPR1, TNRC18, UBTF, USP7, YLPM1, ZBTB12, ZC3H4, ZNF142, ZNF445, ZNF500, ZNF629

Column: DataSheet2.XLSX-Notch2-Gene_Symbol
Caption: Click here for additional data file
Genes (50): ACBD3, ADAR, ARFGEF2, ARIH1, ARNT, ASH1L, ASXL2, B3GALNT2, BAZ2A, BCL9, CCDC9, COPA, CUL4B, CYB561D1, ELK4, EXOC8, FOXJ2, FOXN3, GID4, GIGYF2, GOSR1, KLHL15, KLHL20, LRRC41, MGA, MTR, NBPF19, NFAT5, NFATC3, PARD3, PCYOX1, PIAS1, PIAS3, PRRC2C, PUM1, RIF1, RPRD2, SIN3A, SLC30A7, SLC71A1, SMCR8, SP1, TAF1, TBCEL, THRAP3, TRIP11, TRPS1, WASF2, ZFHX3, ZFX

Column: DataSheet2.XLSX-Notch3-Gene_Symbol
Caption: Click here for additional data file
Genes (50): ACTN4, ADAM12, ARF6, ATP2A2, BGN, BRD4, BTBD7, CALD1, CD248, CD93, CHSY1, COL4A1, COL4A2, COLGALT1, EHD2, FLT1, FSTL1, GRAMD1A, HSPG2, ITPRIPL2, KIRREL1, LAMA4, LAMC1, LATS2, LRP1, LRP10, MED15, MEF2D, MYADM, MYH9, OLFML2A, PDGFRB, PLEKHG2, PLXNB2, PVR, RNF24, RRBP1, SBNO2, SEC23A, SLC35C1, SLC9A1, SNX33, ST3GAL2, SYDE1, TBXA2R, TGFB1I1, TMEM214, TRAM2, VCL, ZDHHC5

Column: DataSheet2.XLSX-Notch4-Gene_Symbol
Caption: Click here for additional data file
Genes (49): ACE, ADCY4, ARHGEF15, ATF6B, BCL6B, CC2D1A, CCDC106, CDC37, CIRBP, CUL9, DIPK2B, DLL4, DXO, E4F1, EGFL8, ESAM, EXOC3L1, FLT4, FOXQ1, GIPC3, GRAP, GRAPL, LAMC3, LRRC36, MYCT1, MYLK2, NAT14, PPP1R12C, QTRT1, RGL2, RING1, ROBO4, SARS2, SETD6, SGSM2, SLC5A10, SPPL2B, SUGP1, TELO2, TRMT61A, U2AF1L4, U2AF2, VPS52, WHR1, ZNF177, ZNF211, ZNF444, ZNF446, ZNF875
